Paper: PMC4602157
Source: Rummagene, which extracts columns of genes from supplementary tables. Genes are given as human symbols even where the study used another organism, and not in the table's order.

Column: fgene-06-00309.nxml--Gene
Caption: sub-graphs of order 1 with the NRAS pathway from Pathways Commons PPI database (http://www.pathwaycommons.org/about/; **10**)  Edges in the intersection of TO-DAG NRAS sub-graph of order 1 (514 edges and 513 nodes) and NRAS pathway as reported in Pathways Commons (1030 nodes and 388,000 edges)MLLT4SPTAKLBRASA2PIK3C2GCSF2RBBRAFANGPT1KIF20BFLNBEPS8DYNC1H1DSTDIDO1CPNE3ANKRD11NF1MYOFEXOC4CKAP5
Genes (10): PREX2, CIROZ, POTEH, VCX3B, MST1, PRG4, OR2T33, NRAS, GOLGA6L6, BRAF

Column: fgene-06-00309.nxml--Source
Genes (20): DST, KLB, BRAF, CSF2RB, CPNE3, PIK3C2G, AFDN, FLNB, EXOC4, KIF20B, CKAP5, DYNC1H1, DIDO1, ANKRD11, EPS8, SPTA1, NF1, MYOF, RASA2, ANGPT1
